Paper: PMC12341778
Source: Rummagene, which extracts columns of genes from supplementary tables. Genes are given as human symbols even where the study used another organism, and not in the table's order.

Column: ACEL-24-e70122-s001.docx-0-Gene
Genes (5): GAPDH CARM1 MMP13 COL2A1 ACAN
